Paper: PMC13754847
Source: Rummagene, which extracts columns of genes from supplementary tables. Genes are given as human symbols even where the study used another organism, and not in the table's order.

Column: 41419_2026_9186_MOESM9_ESM.xlsx-Table_S2-Table_S2_Antibody_used_in_this_study
Genes (11): CNOT7, GAPDH, SRSF2, NAT10, PABPN1, DDB1, BTG4, CDX2, NANOG, CPEB1, ZC3H14
